Source: Rummagene, which extracts columns of genes from supplementary tables. Genes are given as human symbols even where the study used another organism, and not in the table's order.

Genes (14): GMNN, SPATA18, SLC26A7, TMPRSS4, DIO1, TSHR, APOE, TFF3, FN1, CPQ, TPO, HMGA2, SLC5A5, CDKN2A
Column: diagnostics-14-02652.nxml-Table_2-Marker

Paper: PMC11640196
